Paper: PMC10967616
Gene lists read by software from the paper's tables and supplementary files (Rummagene). Names were converted to human gene symbols, whatever the organism studied; row order is not kept.

Column: antioxidants-13-00320.nxml-Table_2-Genes_1
Genes (7): LIPE, PNPLA2, FABP4, SLC27A1, GAPDH, LPL, CPT1B
